Source: Rummagene, which extracts columns of genes from supplementary tables. Genes are given as human symbols even where the study used another organism, and not in the table's order.

Genes (9): F3 F8 F11 ATP5PF F2 F5 F7 F10 F9
Column: main.nxml--Formulations
Caption: as; Cmax, AUC, Tmax, and MRT were calculated by non-compartment modeling as listed in **Table 5**  Predicted pharmacokinetic parameters of etamsylate CR hydrogel matrix tabletsRActualF1F2F3F4F5F6F7F8F9F10F11

Paper: PMC7783234
